Paper: PMC13447099
Gene lists read by software from the paper's tables and supplementary files (Rummagene). Names were converted to human gene symbols, whatever the organism studied; row order is not kept.

Column: 41588_2026_2704_MOESM4_ESM.xlsx-ST4-Unnamed_17
Genes (187): ACAP1 ADCY7 AFF1 AGO2 AKAP13 ANO7 APH1B ARHGAP31 ARID5B ARL14 ATXN2 BACH2 BAZ2B BLK BRAP BRD7 BTBD7 C12orf42 CA12 CADM1 CBLB CCDC50 CCN4 CCR8 CD226 CD247 CD274 CD302 CD44 CD80 CDC37 CDK2 CEP164 CEP43 CLNK CLYBL CPT1C CRTC1 CTLA4 CUX2 CX3CR1 CYLD DEFB134 DOCK10 EDARADD EED ELK3 ELMO1 EPS8L3 ERBB3 ERI1 EXOC2 FAM167A FAM76B FAP FARP2 FAS FDX2 FGGY FKBP5 FLT3 GDI2 GPR174 H1-5 HBS1L HDLBP HECTD4 HORMAD2 ICOS IFITM2 IFITM3 IFT80 IKZF4 IL2RA INPP5B INSR IQCN IRF4 IRF5 ITGB3 ITPK1 JADE2 JAK1 JUND KCNH7 KLF4 KLHL26 KPNA4 LPP LZTFL1 MACIR MAF MARCHF7 MBIP MFHAS1 MMEL1 MYB NAB1 NEIL2 NEK6 NFATC1 NOD2 NOSIP NR3C2 NTNG1 OR2B6 PANX1 PDE10A PDE7B PDE8B PFKFB3 PHETA1 PHF20L1 PIK3R5 PLGRKT PLIN3 PPP1R3B PRAG1 PREX1 PRKCQ PRR12 PRRG2 PSMB7 PTEN PTK2 PTPN13 PTPN2 RAB20 RAB2A RAB5B RAB5C RAPGEF3 RASGRP1 RAVER1 RBM17 RETNLB RNASET2 RPH3A RPS26 RRAS RTKN2 S1PR1 SASH1 SH2B3 SH2D2A SIK3 SLC1A2 SLC4A10 SMC4 SMIM20 SNX20 SNX5 SORBS2 SPATA13 STAT4 SUOX SYN2 TAGAP TANK TBX21 TCF7 TG TIMMDC1 TLR3 TM9SF2 TMEM116 TNFRSF14 TNFRSF1B TNKS TPO TRAFD1 TRAT1 TRIM59 TTC34 TULP1 TYK2 UBAC2 UNC79 URAD USP25 UTS2B VAV3 VEGFA VEGFC WWOX XKR6 ZNF165
